Paper: PMC10113697
Source: Rummagene, which extracts columns of genes from supplementary tables. Genes are given as human symbols even where the study used another organism, and not in the table's order.

Column: MCO2-4-e256-s001.xlsx-Supplementary_Table_1-Unnamed_1
Caption: Supporting Information  Click here for additional data file
Genes (26): CSTF1 RBM15B RBM15 TRMT6 CLP1 TRMT61A ZC3H13 PABPN1 CPSF3 CPSF2 PCF11 ADARB1 ADAR CSTF2 VIRMA METTL3 TRMT61B METTL14 ADARB2 CSTF3 TRMT10C NUDT21 CFI CPSF1 CPSF4 WTAP

Column: MCO2-4-e256-s001.xlsx-Supplementary_Table_1-Unnamed_3
Caption: Supporting Information  Click here for additional data file
Genes (6): YTHDC2 YTHDF3 YTHDC1 HNRNPA2B1 YTHDF1 YTHDF2

Column: MCO2-4-e256-s001.xlsx-Supplementary_Table_9-Unnamed_4
Caption: Supporting Information  Click here for additional data file
Genes (417): LAMC2 XXYLT1 POC1B-GALNT4 ARHGEF4 PPP2R2C PLXNB3 ZNF736 TNF EFNB3 EPHA7 TGFB2 ASAP2 ABCC8 CPEB1 IGSF5 SPDYA RIMKLB GXYLT2 GREM2 TRAF5 ZNF547 EPHA5 SSTR3 ZNF107 PTGFR AGPAT4 PRKCQ ZNF233 CTBP2 CHRNB2 SLC27A5 ANK1 ZNF100 ARNT2 PROM1 ZIK1 ADRA1A WNT9A CFHR5 PLA2G4D RASGRP1 RBL1 WTIP SIX4 CXCL6 ERBB4 CACNA1A PLCD4 GLI2 AASS ZNF611 GREM1 GUCY1A1 POPDC1 CFHR3 EPHA8 EPHB6 POU2F2 WNT7B MYB GRM5 FZD1 CACNG8 CXCL1 MED12L CHST1 EGLN3 ZNF114 WNT7A MYLK2 PRDM16 VAV3 ZNF85 FGFR1 KIF5C TRPC3 ITGB8 KCNMB1 MPP4 AGAP5 IL15 MTMR8 ZBTB16 FGF20 ZNF320 PLXNA1 ZNF124 ZNF430 RPS6KA5 CACNA1D GRM1 CXCL8 PTGS2 ABI2 PRDM6 ATP2A1 DGKA SPDYE5 LEP DYNC2H1 NFATC1 OXTR ALOX5 E2F2 PIK3CG CCR8 ZNF701 ZNF667 F13B CXCR2 H3-4 ST6GAL2 ZNF382 KCNQ5 UNC5A GALNT3 SLC6A3 GALNT4 GNG13 ZNF816 CR2 PFKFB1 MTMR2 F3 ID4 CNGB1 DIAPH3 ZNF549 IL1A HPSE2 ZNF83 CACNA1B SLC22A2 CD1A MAML2 NTNG2 ATP1A4 DUSP4 MAP3K12 CRHR1 RIMKLA CHRNA4 UNC5C CFTR LIF FUT8 ATP6V0D2 ZNF431 LPAR1 HJV ZNF737 ZNF860 ANK2 IL2RA ZNF90 GLS2 FCGR1A DEFA6 BDKRB1 ZNF154 ZNF530 PCYT1B ZNF486 ZNF888 ZNF112 PLXNA3 ZNF468 COMP ZNF283 PAK6 ITGA2 E2F5 PAK5 SCN5A AR AREG ZNF709 HDAC9 ASNS SMAD9 SLC18A2 PABPC5 FZD7 PIP5KL1 ZNF850 SPDYE2 AMPH CACNB1 TWIST1 CACNA2D1 AVPR1B F9 NOX4 BLM SPHK1 ZNF135 ADRA2A DGKI NUMBL ASPNAT ADCY5 MAPK13 AKT3 PLA2G4F RAB9B SEMA4A COL4A3 KIT SLC27A6 CHEK1 KCNQ4 MLLT3 SLC22A1 ATG9B PIP4P2 ZNF334 MAPK10 ADCY7 DLG3 WIPF3 ZNF708 PTGS1 HMGA2 TGFA GALNT7 CTSV COL4A6 ZNF93 PLK1 CHRNA7 CHST6 ADH7 CACNA2D4 PITX2 TRPC5 ZNF347 FZD3 UBE2U ZNF43 PLCB4 SERPINB2 AGXT2 PRL EPHA6 ZNF354C CGAS ESR1 XRCC2 SEMA6D GFPT2 CDS1 RUNX2 PTCH1 ITGA3 BTC GAD2 FZD10 LRRC4C FGF5 FZD2 EGR3 EFNA5 COL9A2 SEMA3E PPP2R3A DGKH ZNF714 ZNF415 CLDN10 SCIN NLRP3 ZNF528 ITPR3 PPP1R3D GNRHR ZNF730 TTK ZNF783 PDGFD PLCH1 NTRK2 TRPC4 ADH1B B3GNT7 GRIA4 P2RY1 THSD4 ADCY2 GRIA2 SEMA6A SYK DNM1 MMP3 RAD54B RPS6KA6 ZNF273 PBX1 BCL11B GALNT6 RASSF6 ENO4 MSX2 KCNQ3 PFKFB3 ZNF853 SCD5 HES2 CCND2 KIF5A IL18 YBX3 PCK1 PDGFRA ZNF506 ZNF773 NPPB GALNT5 ZNF337 ZFP82 MYO10 HPSE EPHB3 ADH4 CLDN20 CACNB3 BRCA2 PDE5A SEMA3A IL12A H2BC26 SMC1B HRH1 PMAIP1 KCNMB4 IQSEC2 SEMA4D DGKG WNT2B CREB5 MASP2 SLC9A1 CPS1 ADRB3 ACSL6 DRD1 GYS2 CPT1B ZNF300 ZNF519 GRM8 ITGB6 ZNF793 MECOM NAIP CACNA1G PTPN13 BDNF TRPC1 PFKFB4 CXCL5 COLGALT2 BCL2 CACNA2D2 MLF1 TRPA1 RHOH INPP4B SEMA3C DLL3 IGF1 MITF NRG3 CAMK4 CLDN11 CSF2 EYA1 FANCD2 NTNG1 BMP8B EPHB1 SLIT2 COL4A5 BUB1B PFN2 EIF4E1B CBL OSM SLC2A1 FGF9 SRGAP1 EREG ZNF169 GAD1 BARD1 ANK3 FOSL1 NOG ABCC1 TNC IGF1R L1CAM ZNF670 ACADL PRKG2 HES7 DPYSL5 GRIN2A GALNT14 ASIC1 CXCL3 PAX8 LIMK1 CHRNA3 DRD2 BMP7 ASIC4 ARAP2

Column: MCO2-4-e256-s001.xlsx-Supplementary_Table_9-Unnamed_7
Caption: Supporting Information  Click here for additional data file
Genes (421): SEPTIN12 DLG3 NUMBL HPSE2 PLCH1 PDGFD CAMK4 CGAS ADH7 ZNF611 ZNF773 SLC9A1 ZNF888 PRL ZNF431 TRPC3 FUT8 CHST6 TGFB2 GLI2 GALNT4 ZNF85 TWIST1 PBX1 GYS2 SEMA3E SPDYE2 TRAF5 HPSE MYO10 B3GNT7 IGF1 NTRK2 ADCY2 GRM1 CACNA1G HJV WNT7B ZNF714 LRRC4C SEMA4D LIF FZD3 PTPN13 ZNF528 NTNG1 WNT9A AMPH SMC1B SLIT2 ZNF124 SCIN COLGALT2 PITX2 PLK1 ZNF519 ATP2A1 CFHR5 GALNT14 H2BC26 BMP7 CSF2 NTNG2 RIMKLB ITGA2 FCGR1A ZNF468 PMAIP1 COL4A5 ENO4 MED12L EIF4E1B CLDN11 MPP4 KCNMB4 SEMA3A AR ZNF853 IGSF5 HES2 EPHA7 ZNF793 CTBP2 KCNQ5 CR2 ZNF783 CCND2 COL9A2 GREM2 PROM1 PCK1 OXTR GNRHR E2F5 EPHA5 ANK1 DIAPH3 ASIC1 CXCL8 ZNF709 PTGFR MAP3K12 CRHR1 TNF ATG9B ZNF135 ITPR3 ADRA2A ZNF354C ESR1 DGKI PIP4P2 PDE5A AASS EPHB1 CHST1 PLXNA1 PLXNA3 CFTR ZBTB16 PAK5 ZNF90 CFHR3 EPHA8 XRCC2 AGPAT4 TGFA BCL2 PTGS2 ANK2 ANK3 AKT3 ZNF708 CPT1B P2RY1 CACNA1D BDKRB1 MITF ARNT2 UNC5A ZNF816 VAV3 ZNF320 ZNF547 ZNF154 FGFR1 PFKFB4 GALNT3 RASSF6 FZD7 SPDYA MAPK13 PTGS1 FZD1 PAX8 ZNF506 BRCA2 PLXNB3 EGR3 ZNF114 RPS6KA5 SERPINB2 MYLK2 HMGA2 IL2RA FZD10 SLC27A6 ZNF860 PTCH1 CACNA1A BMP8B SEMA4A GRIA2 PPP2R3A ZNF100 FZD2 ZIK1 GUCY1A1 RHOH GRM8 RIMKLA GRM5 RAB9B ATP1A4 H3-4 RAD54B ABCC1 PFN2 DRD2 HES7 SEMA3C HRH1 GXYLT2 GALNT6 ZNF334 PFKFB3 SLC18A2 ADRB3 ZNF736 ZNF112 HSPB2 CLDN10 ASAP2 ZNF93 CHRNB2 NFATC1 IL15 DGKH AGXT2 PABPC5 SEMA6A NOX4 SCN5A KIF5A COL4A3 SYK EYA1 MAPK10 SLC22A2 ASIC4 NRG3 TNC DUSP4 EGLN3 EREG SLC22A1 FGF9 DYNC2H1 SSTR3 HDAC9 CDS1 GNG13 IQSEC2 EPHB6 CREB5 ZNF169 ZNF549 THSD4 MTMR2 SIX4 CXCL3 ZNF300 SRGAP1 GFPT2 CXCR2 BCL11B GAD1 UNC5C SEPTIN3 TRPC1 ZNF382 PIK3CG KIT RASGRP1 SPDYE5 ABI2 WIPF3 XXYLT1 CNGB1 MLLT3 CACNA2D2 ERBB4 ADH1B DNM1 ST6GAL2 ALOX5 TRPC4 ACADL DEFA6 IGF1R CHRNA3 PIP5KL1 GALNT5 PRDM16 NPPB LAMC2 PDGFRA MASP2 MAML2 FOSL1 ZNF233 MECOM CACNA2D4 MYB AGAP5 ZNF283 DRD1 ZNF286A DGKG PLCD4 F3 MSX2 CACNG8 ZNF730 CXCL1 LPAR1 E2F2 ZNF273 CACNB3 SLC27A5 L1CAM PCYT1B IL1A PLA2G4F KCNQ4 CPEB1 ACSL6 ADH4 FGF20 TRPA1 NAIP F9 GREM1 ATP6V0D2 PRKCQ ZNF415 LIMK1 PPP2R2C UBE2U SEMA6D BDNF ASPNAT IL18 FGF5 ZNF737 EFNB3 AVPR1B MTMR8 GRIN2A F13B ZNF850 NOG GALNT7 CHRNA7 AREG ITGB6 CXCL6 PRDM6 SMAD9 ADCY5 ARAP2 ADRA1A POPDC1 CXCL5 EPHA6 KIF5C ITGB8 CD1A NLRP3 ID4 SPHK1 BARD1 FANCD2 YBX3 ASNS CACNB1 ZNF107 TUBB3 TRPC5 RPS6KA6 PPP1R3D ABCC8 ZNF701 CHRNA4 RBL1 COMP BLM ZNF486 PLA2G4D ITGA3 COL4A6 PRKG2 CACNA2D1 SLC6A3 ZNF337 CLDN20 WNT7A POU2F2 CTSV ARHGEF4 BTC EPHB3 DPYSL5 WTIP ZFP82 EFNA5 KCNQ3 DGKA KCNMB1 CHEK1 ZNF43 ADCY7 CCR8 DLL3 ZNF530 GRIA4 GAD2 ZNF430 CPS1 H2BC7 ZNF83 OSM BUB1B INPP4B CBL GLS2 CACNA1B MLF1 WNT2B PFKFB1 LEP ZNF667 TTK SLC2A1 IL12A RUNX2 POC1B-GALNT4 MMP3 ZNF347 PLCB4 SCD5

Column: MCO2-4-e256-s001.xlsx-Supplementary_Table_10-Unnamed_7
Caption: Supporting Information  Click here for additional data file
Genes (29): LMF1 PRRC2B BPNT2 SLC31A1 PGAP6 NOP58 VMA12 BCCIP PRMT2 AGA CD2BP2 SHROOM1 MTG2 CXCR4 SLC12A4 UBL3 LGMN BIRC5 GFER CDKN2A KIAA2013 AMOTL2 DNAJC5 COL1A2 COL18A1 UBE2L3 LMBR1 CES2 RGS5

Column: MCO2-4-e256-s001.xlsx-Supplementary_Table_11-Unnamed_7
Caption: Supporting Information  Click here for additional data file
Genes (15): AGMAT TRMT2B CPM QPCTL RBM3 ATM DBT C2CD4A PAQR5 NICN1 CC2D1B POLH ZNF43 MRTO4 GATD1
